Paper: PMC11843117
Gene lists read by software from the paper's tables and supplementary files (Rummagene). Names were converted to human gene symbols, whatever the organism studied; row order is not kept.

Column: mmc1.pdf-10-Unnamed_7
Genes (5): COL4A3, COL4A5, COQ2, IFT140, NPHP1

Column: mmc1.pdf-12-Unnamed_2
Genes (5): ACTN4, CFH, COL4A5, PODXL, UMOD

Column: mmc1.pdf-16-TMEM67
Genes (5): COL4A5, CPT2, CTNS, PKD1, UMOD

Column: mmc1.pdf-20-COL4A3
Genes (5): COL4A5, FGA, NPHP1, NPHS1, SLC12A3

Column: mmc1.pdf-22-COL4A3
Genes (5): ADAMTS1, APOL1, COL4A3, IFT140, MUC1

Column: mmc1.pdf-27-declined
Genes (5): ALG8, FN1, FUT1, GLI3, NOS1AP
